Paper: PMC3723805
Source: Rummagene, which extracts columns of genes from supplementary tables. Genes are given as human symbols even where the study used another organism, and not in the table's order.

Column: v1.xml-Table_I-Symbol
Genes (15): ZNF512B, GZMK, ITM2A, MBOAT1, SGPP2, RGS1, SIRPG, CXCR4, CD27, MEGF6, PASK, CD28, CTLA4, CXCR6, TTC9

Column: v1.xml-Table_II-Symbol
Genes (54): PDGFD, VAV3, HDGFL3, RHOBTB3, KIR2DL1, ARRB1, KLRF1, SSX2IP, ADGRG1, CMKLR1, DOCK5, KLF11, GOLIM4, PALLD, KIR2DL5A, OSBPL5, BNC2, CES1, SH2D1B, MYO6, NCR1, GLB1L2, KIR3DL2, KLRD1, KIR2DS3, TMCC3, LYN, PDE4A, TM6SF1, ZNF683, NCAM1, IL7, FCGR3B, IKZF2, LILRB1, GNLY, LAT2, TSPAN2, KLRC4, KLRC3, RASSF4, GZMB, SYNGR1, RAP2A, PRSS23, TFCP2L1, TMT1A, CTBP2, KIR2DL4, GOLM1, MXRA7, PTGDS, BOK, ADRB1
